Paper: PMC12142196
Source: Rummagene, which extracts columns of genes from supplementary tables. Genes are given as human symbols even where the study used another organism, and not in the table's order.

Column: 104787.nxml-Table_1-Types
Genes (13): CAV1, HNF4A, CAVIN1, WRN, PIK3R1, POLD1, LMNA, CIDEC, BSCL2, LIPE, PLIN1, PPARG, AKT2

Column: 104787.nxml-Table_2-Subtype
Genes (14): PAX4, KCNJ11, HNF1B, APPL1, RFX6, KLF11, NEUROD1, GCK, INS, ABCC8, BLK, HNF1A, EIF2AK3, CEL
